Source: Rummagene, which extracts columns of genes from supplementary tables. Genes are given as human symbols even where the study used another organism, and not in the table's order.

Genes (8): ANXA2, CBR1, DDX17, DDX5, DHX9, RPL15, RPS10, RPS8
Column: 41598_2020_Article_75160.nxml--ECIZ1_interactors
Caption: To provide greater insight into the biological significance of the CIZ**1**  The top 10 interaction partners by confidence limits for CIZ1 and CIZ1-RDDHX9ANXA2DDX17RPL6DDX5DDX21RPS10RPL15GNB2L1NPM1

Genes (10): ANXA2, DDX17, DDX21, DDX5, DHX9, NPM1, RACK1, RPL15, RPL6, RPS10
Column: 41598_2020_Article_75160.nxml--CIZ1-RD_interactors
Caption: To provide greater insight into the biological significance of the CIZ**1**  The top 10 interaction partners by confidence limits for CIZ1 and CIZ1-RDDHX9ANXA2DDX17RPL6DDX5DDX21RPS10RPL15GNB2L1NPM1

Genes (91): BCLAF1, BRIX1, CHERP, CPNE1, DDX17, DDX21, DDX3X, DDX3Y, DDX5, DHX9, DKC1, EBNA1BP2, EIF3A, ERH, FBL, H1-10, H2AC17, H4C16, HNRNPA1, HNRNPA2B1, HNRNPC, HNRNPF, HNRNPK, HP1BP3, ILF3, KRT1, KRT8, LYAR, NPM1, NUCLEOLIN, PABPC1, PABPC4, PAF1, PLEC, RACK1, RBM25, RNPS1, RPL10, RPL11, RPL12, RPL13, RPL14, RPL15, RPL18, RPL19, RPL21, RPL24, RPL26, RPL29, RPL3, RPL31, RPL35, RPL36, RPL4, RPL5, RPL6, RPL7, RPLP0, RPLP2, RPS10, RPS11, RPS12, RPS13, RPS14, RPS16, RPS17, RPS2, RPS20, RPS21, RPS24, RPS25, RPS28, RPS3, RPS4X, RPS6, RPS7, RPS8, RPS9, RPSA, S100A10, SERBP1, SRSF1, SRSF2, SRSF3, SRSF6, SRSF7, THRAP3, TRA2B, UBTF, VIM, YBX1
Column: 41598_2020_75160_MOESM5_ESM.xlsx-ECiz1-N471_interactors-Gene
Caption: Ciz1-interacting proteins by functional relationships generating two clusters for both CIZ1 and CIZ1-RD (Figure S1,**S2**)  Supplementary Table 2

Genes (93): ANXA2, BCLAF1, BRIX1, CHERP, CPNE1, DDX17, DDX21, DDX3X, DDX3Y, DDX5, DHX9, DKC1, EBNA1BP2, EIF3A, ERH, FBL, H1-10, H2AC17, H4C16, HNRNPA1, HNRNPA2B1, HNRNPC, HNRNPF, HNRNPK, HP1BP3, ILF3, KRT1, KRT8, LYAR, NPM1, NUCLEOLIN, PABPC1, PABPC4, PAF1, PLEC, RACK1, RBM25, RNPS1, RPL10, RPL11, RPL12, RPL13, RPL14, RPL15, RPL18, RPL19, RPL21, RPL24, RPL26, RPL29, RPL3, RPL31, RPL35, RPL36, RPL4, RPL5, RPL6, RPL7, RPLP0, RPLP2, RPS10, RPS11, RPS12, RPS13, RPS14, RPS16, RPS17, RPS2, RPS20, RPS21, RPS23, RPS24, RPS25, RPS28, RPS3, RPS4X, RPS6, RPS7, RPS8, RPS9, RPSA, S100A10, SERBP1, SRSF1, SRSF2, SRSF3, SRSF6, SRSF7, THRAP3, TRA2B, UBTF, VIM, YBX1
Column: 41598_2020_75160_MOESM5_ESM.xlsx-G0_annotation-Unnamed_1
Caption: Ciz1-interacting proteins by functional relationships generating two clusters for both CIZ1 and CIZ1-RD (Figure S1,**S2**)  Supplementary Table 2

Genes (101): ANXA2, BCLAF1, BRIX1, CHERP, CPNE1, DDX17, DDX21, DDX3X, DDX3Y, DDX5, DHX9, DKC1, EBNA1BP2, EIF3A, ERH, FBL, H1-10, H1-4, H2AC17, H4C16, HNRNPA1, HNRNPA2B1, HNRNPC, HNRNPF, HNRNPK, HP1BP3, ILF3, KRT1, KRT8, LYAR, NOP2, NPM1, NUCLEOLIN, PABPC1, PABPC4, PAF1, PLEC, RACK1, RBM25, RNPS1, RPL10, RPL10A, RPL11, RPL12, RPL13, RPL13A, RPL14, RPL15, RPL18, RPL19, RPL21, RPL24, RPL26, RPL27A, RPL29, RPL3, RPL31, RPL35, RPL35A, RPL36, RPL4, RPL5, RPL6, RPL7, RPL7A, RPLP0, RPLP2, RPS10, RPS11, RPS12, RPS13, RPS14, RPS15A, RPS16, RPS17, RPS2, RPS20, RPS21, RPS23, RPS24, RPS25, RPS28, RPS3, RPS3A, RPS6, RPS7, RPS8, RPS9, RPSA, S100A10, SERBP1, SRSF1, SRSF2, SRSF3, SRSF6, SRSF7, THRAP3, TRA2B, UBTF, VIM, YBX1
Column: 41598_2020_75160_MOESM5_ESM.xlsx-G0_annotation-Unnamed_2
Caption: Ciz1-interacting proteins by functional relationships generating two clusters for both CIZ1 and CIZ1-RD (Figure S1,**S2**)  Supplementary Table 2

Genes (40): ANXA2, DDX17, DDX3X, DDX3Y, DDX5, DHX9, ERH, H1-10, H1-4, HNRNPC, NPM1, NUCLEOLIN, PABPC1, PABPC4, RACK1, RPL10, RPL13A, RPL14, RPL15, RPL18, RPL21, RPL29, RPL3, RPL31, RPL35, RPL6, RPL7, RPL7A, RPLP0, RPS10, RPS14, RPS15, RPS16, RPS25, RPS3A, RPS6, RPS8, RPSA, SERBP1, SRSF1
Column: 41598_2020_75160_MOESM8_ESM.xlsx-Ciz1_N471_Interaction_partners-input_term
Caption: CIZ1-RD, with 9/10 present in both CIZ1 and CIZ-RD interaction partners (Table 1; Table **S5**)  Supplementary Table 5

Genes (47): ANXA2, CBR1, CBR3, DDX17, DDX3X, DDX3Y, DDX5, DHX9, ERH, H1-10, H2BC1, H2BC26, H4C14, HNRNPC, NPM1, NUCLEOLIN, PABPC1, PABPC4, RACK1, RPL10, RPL14, RPL15, RPL18, RPL21, RPL23, RPL27, RPL29, RPL3, RPL31, RPL35, RPL6, RPL7, RPLP0, RPS10, RPS14, RPS15, RPS16, RPS2, RPS25, RPS26, RPS4X, RPS6, RPS8, RPSA, SERBP1, SRSF1, SRSF2
Column: 41598_2020_75160_MOESM4_ESM.xlsx-ECiz1_interactors-Gene
Caption: MALDI-MS/MS and mascot database searching was used to identify interaction partners for CIZ1 (Table **S1**)  Supplementary Table 1

Genes (46): CBR1, CBR3, DDX17, DDX3X, DDX3Y, DDX5, DHX9, ERH, H1-10, H2BC1, H2BC26, H4C14, HNRNPC, NPM1, NUCLEOLIN, PABPC1, PABPC4, RACK1, RPL10, RPL14, RPL15, RPL18, RPL21, RPL23, RPL27, RPL29, RPL3, RPL31, RPL35, RPL6, RPL7, RPLP0, RPS10, RPS14, RPS15, RPS16, RPS2, RPS25, RPS26, RPS4X, RPS6, RPS8, RPSA, SERBP1, SRSF1, SRSF2
Column: 41598_2020_75160_MOESM4_ESM.xlsx-GO_annotation-Unnamed_1
Caption: MALDI-MS/MS and mascot database searching was used to identify interaction partners for CIZ1 (Table **S1**)  Supplementary Table 1

Genes (52): CBR1, CBR3, DDX17, DDX3X, DDX3Y, DDX5, DHX9, ERH, H1-10, H1-4, H2AC25, H2BC1, H2BC26, H4C14, HNRNPC, NPM1, NUCLEOLIN, PABPC1, PABPC4, RACK1, RPL10, RPL13A, RPL14, RPL15, RPL18, RPL18A, RPL21, RPL23, RPL27, RPL29, RPL3, RPL31, RPL35, RPL6, RPL7, RPL7A, RPLP0, RPS10, RPS14, RPS15, RPS16, RPS2, RPS25, RPS26, RPS3A, RPS4X, RPS6, RPS8, RPSA, SERBP1, SRSF1, SRSF2
Column: 41598_2020_75160_MOESM4_ESM.xlsx-GO_annotation-Unnamed_2
Caption: MALDI-MS/MS and mascot database searching was used to identify interaction partners for CIZ1 (Table **S1**)  Supplementary Table 1

Genes (21): DDX17, DDX5, EIF3A, HNRNPA1, HNRNPK, ILF3, NUCLEOLIN, RPL10, RPL27, RPL27A, RPL31, RPL5, RPS11, RPS14, RPS24, RPS26, RPS6, SRSF1, SRSF3, SRSF7, YBX1
Column: 41598_2020_75160_MOESM9_ESM.xlsx-ECiz1-DHX9_common_interactors-Ciz1_interactors_that_are_DHX9_interactors_biogrid_Bold_present_in_both_ECiz1_and_ECiz1-N471_interactors
Caption: and RNA metabolism with highest significance functions of the CIZ1 interactors (Fig. 1D; Table **S6**)  Supplementary Table 6

Genes (21): DDX17, DDX5, DHX9, EIF3A, HNRNPA1, HNRNPK, ILF3, NUCLEOLIN, RPL10, RPL27, RPL27A, RPL31, RPL5, RPS11, RPS14, RPS24, RPS26, RPS6, SRSF1, SRSF7, YBX1
Column: 41598_2020_75160_MOESM9_ESM.xlsx-GO_annotation-input_term; 41598_2020_75160_MOESM9_ESM.xlsx-GO_annotation-mapped_gene
Caption: and RNA metabolism with highest significance functions of the CIZ1 interactors (Fig. 1D; Table **S6**)  Supplementary Table 6

Paper: PMC7582970
